Paper: PMC9588963
Source: Rummagene, which extracts columns of genes from supplementary tables. Genes are given as human symbols even where the study used another organism, and not in the table's order.

Column: fendo-13-1013238.nxml--Immune_cell
Caption: cell biomarkers (HLA-DPB1, HLA-DQB1, HLA-DRA, HLA-DPA1, CD1C, NRP1, and ITGAX) ( Figure 6 and **Table 3**)  Correlation analysis between ECE2 and lung adenocarcinoma immune cell biomarkers measured by GEPIA, TIMER and TCGA databases (Spearman correlation test)B cellCD79ACD8+ T cellCD8BCD4+ T cellM1 macrophageIRF5PTGS2M2 macrophageVSIG4MS4A4ANeutrophilITGAMCCR7Dendritic cellHLA-DQB1HLA-DRAHLA-DPA1CD1CNRP1ITGAX
Genes (14): HLA-DPA1 IRF5 HLA-DQB1 HLA-DRA ITGAX ITGAM MS4A4A CD1C CCR7 VSIG4 NRP1 CD8B CD79A PTGS2
